Paper: PMC10356782
Source: Rummagene, which extracts columns of genes from supplementary tables. Genes are given as human symbols even where the study used another organism, and not in the table's order.

Column: 42003_2023_Article_4991.pdf-3-Cell_marker
Genes (6): CD4, CD68, CD8A, DDB2, FOXP3, PECAM1
